Paper: PMC12384627
Source: Rummagene, which extracts columns of genes from supplementary tables. Genes are given as human symbols even where the study used another organism, and not in the table's order.

Column: cimb-47-00593.nxml-Table_2-Gene
Genes (11): RPS18, AKT1, BAX, BAD, CASP9, CASP8, CASP3, BAK1, BCL2, JUN, RPLP0
